Gene lists read by software from the paper's tables and supplementary files (Rummagene). Names were converted to human gene symbols, whatever the organism studied; row order is not kept.

Genes (54): HOXD13, TUBB3, FOXA2, ZFP42, INS, GCG, SERPINA1, CRIPTO, LAMA1, HNF4A, HGF, SMAD2, MYF6, DNMT3B, FGFR1, GATA6, TNNT2, CXCR4, PAX6, AFP, HHEX, POU5F1, SHH, HAND1, MESP1, LIN28A, TBXT, LEFTY1, FABP4, GDF3, NCAM1, INA, NANOG, NEUROD1, DDC, IGF2, GSC, SLC2A2, GAL, LEFTY2, MAP1A, SOX2, HES1, SALL4, DCN, TH, NPPA, SOX1, LAMB1, SLC6A4, SLC32A1, VIM, GAD2, MAPT
Column: pone.0019134.s006.docx-0-Table_S3_Expression_difference_for_pluripotency_and_lineage_marker_genes_in_hEB_samples_comparing_to_human_pluripotenct_stem_cells
Caption: to about 2 weeks (Fig. 1Bi and ii , Fig. 2A and B, and **Table S3**)  Expression difference for pluripotency and lineage marker genes in hEB samples comparing to human pluripotenct stem cells.(DOCX)  Click here for additional data file

Paper: PMC3086884
